Source: Rummagene, which extracts columns of genes from supplementary tables. Genes are given as human symbols even where the study used another organism, and not in the table's order.

Genes (71): TF, CXCL9, LEP, MERTK, PDCD1LG2, CA5A, IL6, AGRP, IL17C, PRELP, FABP2, LPL, REN, TNFRSF11A, CXCL11, CD40, TNFRSF10A, IL10RB, CCL19, PRSS8, CSF1, SLAMF7, XCL1, CCL25, TNFSF14, LIFR, DCN, IL17D, HGF, IL4R, KITLG, CD274, ADA, VEGFD, CCL8, CX3CL1, ADM, CCL20, CXCL10, CTSL, PARP1, IL12B, CCL23, IL1RN, ADAMTS13, SPON2, PTX3, MMP7, SLAMF1, TNFRSF10B, IL10, IL27, TNFRSF9, CDCP1, AMBP, MMP10, VSIG2, HAO1, IL16, CD5, TNFRSF13B, TNFRSF11B, PRSS27, HMOX1, CCL7, SRC, TGFA, CCL2, CD4, CST5, IL18
Column: main.nxml--Protein
Caption: easier interpretation, the estimated coefficients were linearized to percentage difference in all figures and **Table 2**  Proteins for which there were changes in plasma protein levels specific for shrunken pore syndrome (SPS), specific for reduced measured GFR (rGFR), or occurring both in SPS and in rGFR compared to patients with normal measured GFR without SPSMCP-3CDCP1ADAM-TS13IL-4RAOPGIL-1raIL-6IL-17CMCP-1CXCL11IL-18FGF-21TGFACCL19IL-18R1PD-L1HGFHO-1IL-10PTX3CXCL104E-BP1GDF-2MCP-2CTSL1CA5ACCL20ADAPARP-1HAOX1VEGF-AADMPlGFTNFRSF10ATNFRSF11ATRAIL-R2CXCL9IL27SCFSLAMF1LIF-RIL-15RAIL-10RBRENMERTKTIMTMVSIG2IL16MMP-10CCL23PRSS8AGRPCD40PD-L2CX3CL1hOSCARTNFRSF9CSF-1DCNSLAMF7SRCPRSS27CST5TFIL-17DRAGETNFSF14FGF-23SPON2FGF-5β-NGFAMBPIL-12BPRELPXCL1CD5MMP-7LPLHB-EGFFABP2GTCASP-8CCL25TNFRSF13BLEPCD4VEGF-D

Paper: PMC6308389
